Paper: PMC8067266
Gene lists read by software from the paper's tables and supplementary files (Rummagene). Names were converted to human gene symbols, whatever the organism studied; row order is not kept.

Column: animals-11-01002.nxml--Initial_Alias
Caption: of upregulated DEGs in LD and LB hens are listed in Table 2 and **Table 3**  Annotated differentially upregulated genes in LB hensAKAP2ANO6CCNG1CD180DDX60EPHA3IRF4LOC112533065LOC418108PAPPAPDCL3TRAF3IP1TRIM14
Genes (11): ANO6, CCNG1, CD180, DDX60, EPHA3, IFT54, IRF4, PALM2AKAP2, PAPPA, PDCL3, TRIM14
